Gene lists read by software from the paper's tables and supplementary files (Rummagene). Names were converted to human gene symbols, whatever the organism studied; row order is not kept.

Genes (10): KHDRBS2, APOE, TMEM263, APOC1, NFATC1, ABHD17A, NECTIN2, TOMM40, ZNG1A, UBL4A
Column: 12859_2016_Article_1093.nxml--Gene
Caption: In this demonstration of our approach, we report **2**  SNPs with r 2≥ 0.025KHDRBS2KHDRBS2KHDRBS2CBWD1RP11-347H15.1RP11-886D15.1C12orf23RP11-220C2.1NFATC1ABHD17APVRL2TOMM40APOEAPOC1RP11-265P11.1GS1-256O22.5UBL4A

Paper: PMC4965706
